Paper: PMC6620285
Source: Rummagene, which extracts columns of genes from supplementary tables. Genes are given as human symbols even where the study used another organism, and not in the table's order.

Column: 41598_2019_Article_46355.nxml--Unnamed_5
Caption: the literature on the CNV-driven genes exhibiting the same expression tendencies. A total of 2**4**  The most promising candidate CNV-driven genes and their utility as potential biomarkers/targets for SALSSALS1-specific Biomarkers/TargetsCST3GAAKIF1AMC1RMECP2TIMP2SALS2-specific Biomarkers/TargetsAKT1ALPLHSPG2L1CAMPLECSTK11CSF1F2GSTM3TRAF2HSPA5HTTIL6LETMD1MMP9SMN1/SMN2SOAT1
Genes (8): SLC33A1, ACHE, STIL, SPAST, SAMHD1, GRIA3, HSPA5, SREBF1

Column: 41598_2019_Article_46355.nxml--Unnamed_11
Genes (11): STIL, SPAST, SLC33A1, LMX1B, GRK6, TET1, ATXN3, SREBF1, GSTT1, NDUFV2, KIF1A

Column: 41598_2019_Article_46355.nxml--NeuroArray
Genes (21): CUL4B, LEKR1, COG4, ATM, GDNF, ERLIN1, TMEM67, MPO, CACNB4, SLC33A1, PNKP, SLC17A5, ARHGEF9, SEPTIN3, PIK3R5, CR1, DARS2, PRODH, CBS, HSPA1L, CEP164

Column: 41598_2019_Article_46355.nxml--Symbol
Genes (18): HSPG2, HTT, IL6, LETMD1, TRAF2, CSF1, F2, KIF1A, ALPL, GSTM3, HSPA5, PLEC, SOAT1, MECP2, L1CAM, GAA, STK11, MC1R
